Paper: PMC11161527
Source: Rummagene, which extracts columns of genes from supplementary tables. Genes are given as human symbols even where the study used another organism, and not in the table's order.

Column: 41598_2024_64184_MOESM1_ESM.docx-1-Haplotype
Genes (5): HM13 HMX1 HSPB8 MT-CO1 RLN2
